Source: Rummagene, which extracts columns of genes from supplementary tables. Genes are given as human symbols even where the study used another organism, and not in the table's order.

Genes (197): ADAMDEC1, AICDA, AIM2, ANXA1, ANXA3, APOBEC3D, APOL1, AQP9, AZGP1, BCL2, BLK, BMP6, BPIFA1, BPIFB1, BTLA, C8G, CADM1, CAMK2A, CAMK2B, CAMK4, CCL11, CCL13, CCL18, CCL2, CCL20, CCL28, CCL3, CCL3L3, CCL8, CCR8, CD180, CD209, CD300E, CD36, CD44, CD6, CD79B, CD8A, CD8B, CFD, CFH, CFI, CLEC4E, CLNK, CMA1, COLEC12, CORO1A, CR2, CRACR2A, CRISP3, CSF3, CTLA4, CTSC, CTSG, CTSL, CXCL10, CXCL11, CXCL12, CXCL13, CXCL14, CXCL2, CXCL3, CXCL6, CXCL8, CXCL9, CXCR5, CYSLTR2, DCLRE1C, DDX60, DEFB1, DEFB103A, DEFB4A, DMBT1, EDN1, ENDOU, EXO1, F2RL1, FASLG, FCGR1A, FCGR3A, FCGR3B, FCN1, FOXJ1, FYN, GATA2, GBP5, GCNT3, GEM, H2BC11, H2BC12, HLA-A, HLA-DOB, HLA-DQB2, HMGB3, HSPD1, ICOSLG, IFI27, IFIH1, IFNA1, IKBKE, IL18BP, IL1A, IL1B, IL1RN, IL20RB, IL22, IL27RA, IL2RG, IL33, IL6, IL7, IRF8, ITGAL, JAK3, JAM3, JCHAIN, KIT, KLHL6, KRT1, KRT16, KYNU, LAMP3, LAT, LCN2, LIF, LILRA6, LILRB3, LILRB5, LTA, LTB, LTF, MASP1, MEF2C, MICB, MID1, MRC1, MS4A1, MSH2, MSH6, MST1R, MT2A, MX1, MYL11, MYO1G, NCAM1, NCF2, NGFR, NR4A3, OASL, PAX5, PDCD1, PIGR, PIK3CD, PKHD1L1, POU2F2, PPARG, PPBP, PSEN1, RAET1E, RAET1L, RORC, S100A12, S100A7, S100A9, S100B, S1PR4, SAA1, SERPING1, SH2D1A, SIGLEC16, SKAP1, SLA2, SLAMF6, SLPI, SNCA, SPON2, SUSD4, TGFBR3, THBS1, TLR9, TNFRSF10C, TNFRSF11A, TNFRSF13B, TNFRSF13C, TNFRSF18, TNFRSF4, TNFRSF9, TRAT1, TREM1, UBD, ULBP2, VCAM1, VIPR1, VPREB3, ZAP70, ZBP1, ZP3
Column: 41416_2020_796_MOESM4_ESM.xlsx-immune_response_fold1_heatmap-Unnamed_0
Caption: subtypes at the transcriptomic level. Among immune response-related genes (from GO term “immune response”, GO:000**6**)  supplementary table 6

Genes (2395): A2M, AAK1, AAMDC, ABAT, ABCA10, ABCA13, ABCA3, ABCA6, ABCA7, ABCA8, ABCA9, ABCC4, ABCC5, ABI3BP, ABLIM1, ABLIM2, ACACB, ACAT1, ACBD7, ACCS, ACE, ACOX2, ACSS3, ACTA1, ACTA2, ACTG2, ACTN2, ACTN3, ADAM22, ADAM23, ADAM33, ADAM8, ADAMDEC1, ADAMTS1, ADAMTS15, ADAMTS4, ADAMTS5, ADAMTS9, ADAMTSL1, ADAMTSL3, ADARB2, ADCY2, ADCY5, ADCYAP1R1, ADGRA2, ADGRB2, ADGRD1, ADGRE2, ADGRF5, ADH1B, ADHFE1, ADIPOQ, ADIRF, ADPRHL1, ADRA1A, ADTRP, AFF2, AGBL1, AGBL5, AGFG2, AGR2, AGR3, AGT, AICDA, AIF1L, AIM2, AJAP1, AJM1, AK3, AKAP12, AKAP5, AKAP6, AKR1B10, AKR1C1, AKR1C2, AKR1C3, ALB, ALDH1A1, ALDH1A2, ALDH1A3, ALDH1L1, ALDH1L2, ALDH3A1, ALOX12, ALPL, AMDHD1, AMH, AMOT, AMPD1, AMT, AMTN, ANGPT1, ANGPT2, ANGPTL1, ANKRD23, ANKRD29, ANKRD35, ANKRD65, ANKS1B, ANLN, ANO1, ANO2, ANO5, ANO9, ANP32D, ANP32E, ANPEP, ANXA1, ANXA3, ANXA5, AOC3, AOX1, APBA1, APBA2, APCDD1, APOBEC2, APOBEC3D, APOC1, APOD, APOL1, AQP1, AQP5, AQP7, AQP9, AR, ARCN1, AREG, ARFGEF3, ARHGAP11A, ARHGAP11B, ARHGAP20, ARHGAP45, ARHGAP6, ARHGEF17, ARHGEF19, ARHGEF37, ARHGEF40, ARK2C, ARL14, ARL6IP1, ARMCX1, ARMCX4, ARNT2, ARSJ, ART3, ASB11, ASB16, ASB2, ASCL4, ASF1B, ASPA, ASPM, ATAD2, ATAD5, ATF5, ATF7IP2, ATG9B, ATL1, ATP1A2, ATP1B2, ATP1B4, ATP2A1, ATP2A3, ATP2C1, ATP2C2, ATP6V0A4, ATP6V1B1, ATP7B, ATRNL1, AUNIP, AURKB, AVPR1A, AZGP1, B3GNT3, B3GNT6, B4GALNT3, B9D1, BAALC, BACE1, BACH2, BAG2, BAHCC1, BAIAP3, BAMBI, BANK1, BARX1, BARX2, BCAS1, BCAS4, BCL11A, BCL2, BCL6B, BEND3, BEST3, BEX4, BHMT2, BICDL2, BIRC3, BIRC5, BLK, BLM, BMAL2, BMERB1, BMP3, BMP4, BMP6, BMP7, BMPER, BNC2, BNIP3, BOC, BOLA3, BORA, BPIFA1, BPIFA2, BPIFB1, BPIFB2, BRCA1, BRCA2, BRIP1, BRIX1, BRME1, BTLA, BTNL9, BUB1, BUB1B, C10orf71, C11orf52, C11orf96, C12orf75, C16orf86, C16orf89, C17orf107, C1orf115, C1orf116, C1orf210, C1orf226, C21orf58, C3orf18, C4orf46, C5orf34, C5orf46, C6orf58, C8G, C9orf152, CA12, CA3, CA4, CA6, CAB39L, CABLES2, CACHD1, CACNA1B, CACNA1H, CACNA1S, CACNB1, CACNB4, CACNG1, CADM1, CADM3, CALHM6, CALML5, CALML6, CALU, CAMK2A, CAMK2B, CAMK4, CAMTA1, CAP2, CAPN3, CAPN6, CAPN9, CAPS, CARD11, CARMIL2, CARNS1, CASQ1, CASQ2, CASTOR1, CAV2, CAVIN1, CAVIN2, CAVIN3, CBX2, CBX7, CCDC110, CCDC141, CCDC149, CCDC150, CCDC183, CCDC34, CCDC68, CCDC86, CCDC87, CCDC88B, CCDC9B, CCL11, CCL13, CCL18, CCL2, CCL20, CCL28, CCL3, CCL3L3, CCL8, CCN1, CCN2, CCNA2, CCNB1, CCNB2, CCNE1, CCNE2, CCNF, CCNI2, CCR8, CCSER1, CD151, CD180, CD2, CD209, CD22, CD247, CD248, CD300E, CD34, CD36, CD37, CD38, CD3D, CD44, CD48, CD52, CD53, CD6, CD63, CD72, CD79B, CD80, CD81, CD8A, CD8B, CD93, CDA, CDC20, CDC42EP4, CDC42EP5, CDC45, CDC6, CDC7, CDCA2, CDCA3, CDCA4, CDCA5, CDCA8, CDH11, CDH12, CDH19, CDH5, CDH6, CDHR1, CDK1, CDK18, CDKN1C, CDKN2A, CDKN2C, CDKN3, CDO1, CDON, CDT1, CEACAM1, CEACAM19, CEACAM3, CEACAM6, CEL, CELSR3, CENPA, CENPF, CENPH, CENPI, CENPK, CENPL, CENPM, CENPO, CENPU, CENPW, CEP126, CEP19, CEP55, CEP72, CES1, CFAP410, CFAP70, CFAP91, CFD, CFH, CFI, CGN, CGNL1, CGREF1, CH25H, CHAD, CHAF1A, CHDH, CHI3L2, CHML, CHN2, CHRDL1, CHRM1, CHRM3, CHRNA5, CHRNB1, CHST7, CHST9, CHTF18, CIDEA, CILP, CIMAP1B, CIP2A, CIT, CKAP2, CKAP2L, CKM, CKMT2, CKS2, CLCF1, CLDN1, CLDN11, CLDN16, CLDN22, CLEC17A, CLEC2D, CLEC3B, CLEC4E, CLGN, CLMN, CLNK, CLSPN, CLTCL1, CMA1, CMYA5, CNFN, CNIH2, CNN1, CNNM2, CNRIP1, CNTFR, CNTN4, CNTNAP3B, COL10A1, COL14A1, COL15A1, COL19A1, COL21A1, COL22A1, COL28A1, COL4A1, COL4A2, COL4A3, COL5A3, COL6A6, COL7A1, COL9A2, COL9A3, COLEC12, COLGALT2, COQ10A, COQ8A, CORO1A, CORO6, COX6A2, COX6B2, COX7A1, CP, CPA3, CPE, CPED1, CPNE1, CPXM1, CR1L, CR2, CRABP1, CRABP2, CRACR2A, CRACR2B, CRB2, CREB3L1, CRIM1, CRIP2, CRISP2, CRISP3, CRISPLD1, CRISPLD2, CRLF1, CRMP1, CRNN, CRYAB, CRYM, CSDE1, CSF3, CSF3R, CSRNP1, CSRP1, CSRP3, CST1, CST3, CST6, CSTB, CTLA4, CTRL, CTSC, CTSF, CTSG, CTSL, CTSV, CTTNBP2, CUBN, CWH43, CXCL10, CXCL11, CXCL12, CXCL13, CXCL14, CXCL17, CXCL2, CXCL3, CXCL6, CXCL8, CXCL9, CXCR1, CXCR2, CXCR5, CYB561A3, CYBRD1, CYFIP2, CYP24A1, CYP2D6, CYP2D7, CYP2J2, CYP2S1, CYP3A5, CYP4B1, CYP4F11, CYP4F3, CYP4Z1, CYS1, CYSLTR2, CYSRT1, CYTL1, CYYR1, DAAM2, DAB2, DACH1, DACT3, DAPK2, DARS2, DBF4, DBF4B, DCAF6, DCANP1, DCLK1, DCLRE1C, DCN, DCST2, DCT, DCUN1D3, DDIAS, DDIT4L, DDR2, DDX11, DDX60, DEFB1, DEFB103A, DEFB4A, DEK, DENND1C, DENND2A, DEPDC1, DEPDC1B, DEPTOR, DES, DGKG, DHFR, DHRS7C, DIO2, DIO3, DIPK1B, DIPK2B, DIXDC1, DKC1, DKK1, DKK3, DLC1, DLGAP5, DLK1, DLX5, DMBT1, DMD, DMKN, DMRTA1, DNA2, DNAH11, DNAH17, DNAJB11, DNAJB4, DNAJB5, DNAJC18, DNAJC3, DNALI1, DNASE1L3, DOK4, DOK5, DOK7, DONSON, DPM3, DPP4, DPT, DPYSL3, DPYSL4, DQX1, DRC9, DRD2, DSEL, DSG1, DTL, DTNA, DTX1, DTX4, DTYMK, DUOX2, DUSP1, DUSP26, DYNC2I2, DYNLT3, DYNLT4, DYRK2, DYSF, E2F1, E2F7, E2F8, EBF1, EBF2, EBF3, EBF4, ECHDC3, ECM1, ECM2, ECRG4, ECSCR, ECT2, EDARADD, EDN1, EDNRB, EEF1A2, EFEMP1, EFHD1, EFNB2, EGFL7, EGFL8, EGFLAM, EGR3, EHF, ELAPOR1, ELF5, ELN, EMCN, EME1, EML1, EML5, EML6, EMP1, EN2, ENDOU, ENG, ENO3, ENPEP, ENPP5, ENTPD2, ENTPD3, ENTPD8, ENTR1, ENTREP1, ENTREP3, EPCAM, EPDR1, EPHA3, EPHX1, EPS8, EPYC, ERBB4, ERCC6L, EREG, ERG, ERN2, ERO1B, ERVMER34-1, ESAM, ESCO2, ESPL1, ESPN, ESR1, ETV1, ETV4, EVI2B, EVL, EXO1, EXOC3L4, EYA1, EZH2, F10, F13A1, F2R, F2RL1, F2RL2, F3, F8, FAAH, FAAP24, FABP3, FABP4, FABP5, FABP7, FAIM2, FAM107A, FAM110A, FAM111B, FAM131A, FAM13C, FAM149A, FAM162B, FAM167A, FAM171B, FAM178B, FAM180A, FAM184A, FAM222A, FAM228B, FAM229B, FAM3D, FAM53B, FAM81A, FANCA, FANCB, FANCD2, FANCE, FANCI, FASLG, FAT4, FAXC, FAXDC2, FBF1, FBLIM1, FBLN1, FBLN2, FBLN5, FBLN7, FBN1, FBN2, FBN3, FBXO40, FBXO45, FCER2, FCGBP, FCGR1A, FCGR3A, FCGR3B, FCHO1, FCMR, FCN1, FCRL1, FCRL2, FCRL3, FCRL5, FCRLA, FEN1, FERMT1, FERMT2, FEZ1, FGD4, FGD5, FGD6, FGF10, FGF13, FGFBP1, FGFBP2, FGFR3, FHL3, FHL5, FIGN, FILIP1, FIRRM, FITM2, FKBP10, FKBP5, FKBP7, FKBP9, FLNC, FLVCR1, FMN1, FMO2, FMOD, FN1, FNDC4, FNDC5, FOLH1, FOS, FOSB, FOSL1, FOXA3, FOXC1, FOXD2, FOXD3, FOXD4, FOXD4L6, FOXE1, FOXE3, FOXF2, FOXG1, FOXJ1, FOXL2, FOXM1, FOXN1, FOXQ1, FOXRED2, FPR1, FPR2, FREM1, FRMD3, FRRS1L, FRY, FRZB, FUT6, FXYD2, FXYD6, FYB2, FYN, FZD4, FZD6, G0S2, G6PD, GABARAPL1, GABRA3, GABRE, GABRP, GABRQ, GADD45B, GAL, GALNT12, GALNT14, GALNT16, GALNT3, GALNT6, GAMT, GARNL3, GATA2, GBP5, GCLC, GCLM, GCNT3, GCSAM, GDA, GDF10, GDPD1, GEM, GEN1, GFAP, GFI1, GFRA1, GFRA3, GGA2, GGT7, GHR, GINS1, GINS2, GINS4, GIPC2, GIPC3, GJA1, GJA4, GJB4, GJB6, GLB1L2, GLI2, GLMN, GLT1D1, GLT8D2, GLUD2, GLYATL2, GMNN, GMPR, GNAO1, GNAS, GNG11, GOLM1, GP1BA, GP2, GPAM, GPC2, GPC4, GPC6, GPD1, GPD1L, GPR132, GPR174, GPR176, GPR18, GPRC5A, GPRC5B, GPT2, GPX2, GPX3, GRAMD4, GRAP, GRB14, GREM2, GRIA3, GRID1, GRIN2D, GSC, GSDMB, GSDMC, GSN, GSTA1, GSTA4, GSTM2, GSTM3, GSTM4, GTSE1, GUCY1A2, GYG2, H1-3, H1-4, H1-5, H2AC11, H2AC12, H2AC13, H2AC14, H2AC15, H2AC16, H2AC17, H2AC20, H2AC4, H2AC7, H2AX, H2BC11, H2BC12, H2BC13, H2BC14, H2BC26, H2BC3, H2BC9, H3-4, H3C1, H3C11, H3C12, H3C13, H3C2, H3C3, H3C4, H3C7, H3C8, H4C11, H4C12, H4C13, H4C16, H4C4, H4C9, HAGHL, HASPIN, HBA2, HBB, HBEGF, HBG1, HBG2, HEBP1, HELB, HELLS, HENMT1, HES2, HEYL, HGF, HHATL, HID1, HIF3A, HJURP, HLA-A, HLA-DOB, HLA-DQB2, HLX, HMCN1, HMGA2, HMGB3, HMGCS2, HMMR, HMSD, HNMT, HOMER2, HOXA5, HOXB13, HOXB7, HOXC9, HOXD10, HOXD13, HP, HPGDS, HPX, HRC, HROB, HS6ST1, HSD11B2, HSF2BP, HSPA12A, HSPA12B, HSPA5, HSPB2, HSPB3, HSPB6, HSPB7, HSPD1, HTRA1, HVCN1, HYDIN, ICA1, ICAM4, ICOSLG, ID4, IDO1, IER3, IFI27, IFIH1, IFNA1, IGDCC4, IGF1, IGF2BP1, IGF2BP2, IGF2BP3, IGFBP2, IGFBP5, IGFBP6, IGFL1, IGSF10, IGSF9, IGSF9B, IKBKE, IKZF3, IL12RB2, IL17RB, IL17REL, IL18BP, IL1A, IL1B, IL1RN, IL20RB, IL21R, IL22, IL27RA, IL2RB, IL2RG, IL33, IL4I1, IL6, IL7, ILDR1, INAVA, INHBB, INMT, INPP5J, INSM1, IQGAP3, IRAG1, IRAG2, IRF8, IRX1, IRX2, IRX4, ISM1, ITGA10, ITGA7, ITGA8, ITGA9, ITGAL, ITGB3, ITGB3BP, ITIH5, ITLN1, ITM2A, ITPR1, ITPRID1, IVL, JAK3, JAM2, JAM3, JCAD, JCHAIN, JPH2, JSRP1, KANK1, KATNAL2, KAZALD1, KBTBD8, KCNA2, KCNAB1, KCNH4, KCNJ15, KCNK1, KCNK5, KCNMB1, KCNN3, KCNN4, KCNS1, KCTD14, KDELR1, KDELR3, KDR, KEL, KHDRBS3, KIAA1549L, KIF15, KIF18A, KIF1C, KIF20A, KIF20B, KIF23, KIF24, KIF2C, KIF3C, KIF4A, KIFC1, KIRREL1, KIT, KLF15, KLF9, KLHDC1, KLHDC7A, KLHDC7B, KLHL31, KLHL35, KLHL38, KLHL40, KLHL41, KLHL6, KLK1, KLK11, KLK12, KLK13, KLK5, KLK6, KLK7, KLK8, KLRB1, KMO, KMT5C, KNL1, KNSTRN, KNTC1, KPNA2, KREMEN2, KRT1, KRT10, KRT13, KRT14, KRT15, KRT16, KRT17, KRT23, KRT31, KRT4, KRT6A, KRT6B, KRT6C, KRT75, KRT78, KRTAP5-1, KRTAP5-10, KRTAP5-7, KRTAP5-9, KRTDAP, KY, KYNU, L1CAM, L3HYPDH, L3MBTL4, LAG3, LAMA2, LAMA3, LAMA4, LAMC2, LAMC3, LAMP3, LAT, LCE1B, LCE3A, LCN1, LCN2, LDB2, LDB3, LDLRAD2, LEPR, LGALS2, LGALSL, LGI2, LGI4, LGR6, LHFPL6, LHX2, LHX8, LIF, LILRA6, LILRB3, LILRB5, LIMCH1, LIMD2, LIMS2, LMAN1, LMAN2L, LMCD1, LMNB1, LMNB2, LMO3, LMOD1, LMOD2, LMOD3, LMTK1, LNPEP, LONRF3, LOXL4, LPAR1, LPCAT2, LPIN1, LPL, LPO, LPXN, LRAT, LRFN5, LRG1, LRP8, LRRC17, LRRC2, LRRC30, LRRC31, LRRC32, LRRC56, LRRC59, LRRIQ1, LRRK2, LRRN4CL, LTA, LTB, LTBP4, LTC4S, LTF, LUM, LURAP1L, LVRN, LXN, LY6G6C, LY6K, LYNX1, LYPD3, LYPD6, LYVE1, LYZ, LZTS3, MACROD1, MAD2L1, MAGEA11, MAGEA2, MAJIN, MAL, MAMDC2, MAMDC4, MAN1A1, MANEAL, MANSC1, MAOB, MAP1A, MAP1B, MAP1LC3B2, MAP2, MAP3K13, MAP7D2, MAPK8IP1, MAPT, MARS2, MASP1, MATN2, MB, MCAM, MCM10, MCM4, MCM5, MCM6, MCM8, MCOLN2, MDFI, MDGA1, ME1, ME3, MECOM, MEDAG, MEF2B, MEF2C, MEGF6, MEI1, MEIS2, MEIS3, MELK, MEOX1, MESP2, MEST, MET, METRN, METTL24, MEX3D, MFAP4, MFGE8, MFHAS1, MFSD6L, MGAM, MGAT3, MGLL, MGST1, MGST3, MIA, MICALL2, MICB, MID1, MIS18A, MKI67, MLIP, MLLT11, MLPH, MLXIPL, MMP11, MMP12, MMP16, MMP2, MMP25, MMP28, MMP7, MMRN2, MMS22L, MN1, MND1, MNDA, MOB3B, MPHOSPH9, MPPED2, MPV17L, MPZ, MPZL1, MPZL3, MRAP2, MRAS, MRC1, MRC2, MRGPRF, MROH7, MS4A1, MSC, MSH2, MSH6, MSMB, MSRB3, MST1R, MSTO1, MSX1, MSX2, MT1A, MT1H, MT1X, MT2A, MTBP, MTURN, MUC1, MUC21, MUC5B, MUC7, MUSTN1, MUTYH, MX1, MXD3, MYADM, MYBL2, MYBPC1, MYBPC2, MYCL, MYCT1, MYF6, MYH1, MYH11, MYH2, MYH6, MYH7, MYH8, MYL1, MYL11, MYL12B, MYL2, MYL3, MYL9, MYLK2, MYLK3, MYLK4, MYO1B, MYO1C, MYO1G, MYO3A, MYOC, MYOM1, MYOM2, MYOM3, MYOT, MYOZ1, MYOZ3, MYPN, MYRIP, MYZAP, MZT1, NAA20, NAALAD2, NAALADL2, NACA, NAMPT, NANP, NATD1, NAV3, NBEA, NCAM1, NCAPD2, NCAPG, NCAPG2, NCAPH, NCF2, NCKAP5, NCMAP, NDC80, NDN, NDNF, NDRG2, NDRG4, NEB, NECAB3, NEDD9, NEFH, NEGR1, NEIL3, NEK2, NEMP1, NES, NETO2, NEURL1B, NEXN, NFASC, NFE2L3, NFIA, NFIB, NFIX, NGFR, NHERF2, NIBAN1, NID1, NID2, NIPAL4, NKX2-6, NLRP4, NME1, NNMT, NOL3, NOSTRIN, NOVA1, NOVA2, NPDC1, NPHP1, NPPC, NPR1, NPR2, NPW, NPY1R, NQO1, NR2F1, NR3C2, NR4A1, NR4A2, NR4A3, NR5A2, NRAP, NRP1, NSG1, NT5C3A, NT5E, NTN3, NTN4, NTRK3, NUCB2, NUDT11, NUF2, NUGGC, NUP155, NUP210, NUP62CL, NUSAP1, NXF3, NXPE2, NXPH3, OASL, OBSCN, OBSL1, ODAM, ODC1, OGN, OIP5, OLFM1, OLFML1, OLFML3, OLR1, OR11H12, OR11H4, OR2T10, OR2T27, OR5B21, OR5D14, OR5J2, OR5P2, OR5P3, ORAI2, ORC1, ORC6, OSBPL5, OSCP1, OSR1, OTOP3, OVOL2, P2RX5, P2RY12, P2RY8, P4HA3, PADI1, PADI2, PADI3, PAICS, PALM, PALM2AKAP2, PALMD, PAM, PAMR1, PAPSS2, PAQR4, PAQR5, PARP14, PARP15, PARP2, PARPBP, PARVA, PATL2, PAX3, PAX5, PAX9, PBK, PBOV1, PBX1, PCBP4, PCDH1, PCDH18, PCDHB9, PCDHGA12, PCDHGA9, PCDHGB6, PCDHGB7, PCLAF, PCLO, PCNA, PCOLCE2, PCP4, PCP4L1, PCSK5, PCSK9, PDCD1, PDCD4, PDE1A, PDE1C, PDE2A, PDE3A, PDE4DIP, PDE6G, PDE8B, PDE9A, PDGFB, PDGFRA, PDGFRL, PDIA3, PDIA6, PDK4, PDLIM3, PDZK1IP1, PDZRN3, PEBP4, PEG10, PELI2, PER1, PER3, PFKFB1, PGAM2, PGM5, PGR, PHGDH, PHKG1, PHKG2, PHLDB1, PHYH, PHYHD1, PI15, PI16, PI3, PIF1, PIGR, PIGX, PIK3CD, PIK3R1, PIMREG, PINK1, PIP, PITX1, PKD1L1, PKHD1L1, PKIA, PKMYT1, PKN3, PLA2G2A, PLA2G2D, PLA2G4E, PLA2G7, PLAAT3, PLAC8, PLAC9, PLAGL1, PLAT, PLAU, PLCB1, PLCB4, PLCD3, PLCH2, PLCL1, PLEKHA6, PLEKHB1, PLEKHG7, PLEKHH1, PLIN1, PLIN2, PLIN4, PLK1, PLK2, PLK4, PLPP3, PLSCR4, PLTP, PLVAP, PLXDC2, PMAIP1, PMEL, PMP22, PNO1, PNPLA2, PNPLA7, PNPT1, POC1A, PODN, PODXL, POLA2, POLD1, POLE, POLE2, POLQ, POLR1G, POLR2J2, POLR2J3, POPDC3, POTEE, POU2AF3, POU2F2, POU5F1, PPARG, PPARGC1A, PPBP, PPDPFL, PPM1H, PPP1R12A, PPP1R12B, PPP1R14A, PPP1R1A, PPP1R1B, PPP1R3C, PPP1R3D, PPP1R9A, PPP4R4, PRB3, PRB4, PRC1, PRDM15, PRDM5, PRELID2, PRELP, PREX2, PRH1, PRH2, PRICKLE2, PRIM1, PRKAA2, PRKAG2, PRKG1, PRKN, PROB1, PRODH, PROK2, PROM1, PROS1, PRR11, PRR15L, PRR4, PRRG3, PRRT1, PRRT2, PRSS22, PRSS23, PRSS27, PRSS3, PRUNE2, PRX, PSAT1, PSD4, PSEN1, PSMA3, PSMB6, PSMD14, PSMD2, PTCH2, PTDSS1, PTGER3, PTGES, PTGFR, PTGIS, PTGR1, PTGR3, PTGS2, PTHLH, PTPN7, PTPRB, PTPRC, PTPRD, PTPRG, PTPRN2, PTPRZ1, PTTG1, PTTG2, PVRIG, PYCR3, PYGB, PYGL, PYGM, PYGO1, PYROXD2, RAB11FIP5, RAB20, RAB38, RAB42, RAB6B, RACGAP1, RAD18, RAD51, RAD51AP1, RAD54B, RAD54L, RAD9B, RAET1E, RAET1L, RAI2, RALB, RAMP2, RAMP3, RANBP17, RAP1GAP, RAP1GAP2, RAPGEF1, RAPGEF3, RARRES1, RASAL1, RASAL3, RASD1, RASL12, RBBP8, RBFOX1, RBM24, RBM38, RBMS3, RBP4, RBPMS, RBPMS2, RCBTB2, RDH5, REC8, RECK, RECQL4, RERG, RETSAT, REXO2, RFC4, RFTN2, RFWD3, RGN, RGPD1, RGS11, RGS13, RGS16, RGS2, RGS5, RGS6, RGS7BP, RHBDL1, RHBDL2, RHCG, RHOB, RHOF, RHOH, RHOJ, RHOU, RIBC2, RIMS1, RIMS2, RIT1, RMI1, RMI2, RNASE1, RND1, RND2, RNF103, RNF128, RNF150, RNF180, RNF19A, RNF212, RNF217, RNF32, ROBO4, RORB, RORC, RPA2, RPL37, RPL39L, RPL3L, RPS6KA2, RRAD, RRAGD, RRM2, RRP1, RSPO3, RTKN2, RTL1, RTN1, RTN4, RUFY4, RUMY1, RUMY4, RUNX3, RWDD1, RYR1, RYR3, S100A1, S100A11, S100A12, S100A14, S100A16, S100A2, S100A4, S100A7, S100A7A, S100A9, S100B, S1PR4, SAA1, SAA2, SAC3D1, SAMD4A, SAMD5, SAP25, SAPCD1, SAPCD2, SASH1, SASH3, SAT2, SBDS, SBSN, SCAI, SCARA5, SCEL, SCGB2A1, SCGB2A2, SCGB3A1, SCIMP, SCIN, SCML2, SCML4, SCN1B, SCN2B, SCN4A, SCN4B, SCNN1B, SCO2, SCRG1, SCRN2, SDC2, SDC3, SDR9C7, SEC16B, SELE, SELENBP1, SELENOI, SEMA3B, SEMA3D, SEMA3E, SEMA3G, SEMA6B, SEMA6C, SEMA6D, SERPINA11, SERPINA3, SERPINA5, SERPINA9, SERPINB3, SERPINB4, SERPINB5, SERPINB7, SERPINE1, SERPING1, SETMAR, SFMBT1, SFRP1, SGCA, SGCD, SGCG, SGK1, SGO1, SGO2, SH2D1A, SH2D2A, SH3BGR, SH3BGRL2, SH3PXD2A, SHANK2, SHC2, SHC4, SHE, SHISA2, SHISA4, SHISAL2A, SHOC1, SHROOM3, SHROOM4, SIAE, SIGLEC10, SIGLEC11, SIGLEC16, SIGLEC5, SIRPG, SKA1, SKA3, SKAP1, SKP2, SLA2, SLAMF6, SLC10A5, SLC10A6, SLC12A2, SLC12A7, SLC12A8, SLC15A2, SLC16A9, SLC17A7, SLC17A9, SLC22A17, SLC22A3, SLC24A3, SLC25A2, SLC25A27, SLC25A4, SLC26A9, SLC27A1, SLC2A10, SLC2A3, SLC2A4, SLC2A6, SLC34A2, SLC35G1, SLC35G5, SLC38A11, SLC44A3, SLC44A4, SLC45A3, SLC46A1, SLC4A11, SLC4A4, SLC51A, SLC52A1, SLC5A1, SLC68A1, SLC6A8, SLC7A11, SLC7A5, SLC7A8, SLC9A7, SLFN12L, SLFN13, SLIT2, SLIT3, SLN, SLPI, SLURP1, SMARCA1, SMC1B, SMC2, SMC4, SMOC1, SMOC2, SMOX, SMPX, SMR3A, SMTN, SMTNL1, SMYD1, SNCA, SNPH, SNTA1, SNTB1, SNX21, SNX22, SOBP, SOD2, SOD3, SOHLH1, SORBS1, SORBS3, SORCS2, SOX10, SOX14, SOX15, SOX18, SOX9, SP140, SP5, SPACA4, SPAG5, SPARCL1, SPATA31C1, SPATA6L, SPATA7, SPC24, SPC25, SPDEF, SPEG, SPIB, SPIC, SPINK7, SPNS2, SPOCK1, SPON1, SPON2, SPR, SPRR1A, SPRR1B, SPRR2D, SPRR2E, SPRR2F, SPRR2G, SPRR3, SPRY2, SPRYD3, SPTBN1, SPTBN5, SPTLC3, SPTSSB, SRARP, SRL, SRPK3, SRPX, SRXN1, SSX2IP, ST6GALNAC1, ST6GALNAC3, ST6GALNAC5, ST8SIA4, STAC2, STAC3, STAG3, STAP1, STARD13, STARD9, STATH, STBD1, STC1, STC2, STEAP4, STIL, SULT2B1, SUSD3, SUSD4, SUV39H1, SUV39H2, SVEP1, SVIL, SYBU, SYCP2, SYN2, SYNC, SYNM, SYNPO, SYNPO2, SYNPO2L, SYPL2, SYT7, SYTL5, TACC2, TACC3, TACR1, TAGLN, TAMALIN, TAS2R39, TBC1D10C, TBC1D3C, TBX2, TBX3, TCAP, TCEA3, TCEAL2, TCEAL3, TCEAL4, TCF19, TCL1A, TCN1, TCP11, TDRD9, TEDC2, TEF, TEK, TENM1, TENM2, TESPA1, TF, TFCP2L1, TFEC, TFF1, TFF2, TFF3, TFR2, TFRC, TGFB1I1, TGFB2, TGFBR3, TGM1, TGM3, THBS1, THBS4, THEM5, THNSL2, THOC3, THRA, THRB, THSD1, THSD4, THSD7A, THY1, TICRR, TIGIT, TIMD4, TIMELESS, TIMP1, TIMP2, TIMP3, TIMP4, TIPE1, TIPE3, TK1, TLCD1, TLE2, TLN2, TLR9, TM4SF19, TMC5, TMC6, TMC8, TMEM120A, TMEM125, TMEM132C, TMEM147, TMEM156, TMEM158, TMEM161B, TMEM163, TMEM170B, TMEM178A, TMEM178B, TMEM182, TMEM213, TMEM229B, TMEM232, TMEM38A, TMEM45B, TMEM47, TMEM52, TMEM61, TMEM88, TMEM97, TMEM98, TMOD1, TMOD4, TMPO, TMPRSS11B, TMPRSS11E, TMSB15A, TMTC1, TNFAIP6, TNFRSF10C, TNFRSF11A, TNFRSF13B, TNFRSF13C, TNFRSF18, TNFRSF19, TNFRSF4, TNFRSF9, TNMD, TNNC1, TNNC2, TNNI1, TNNI2, TNNT1, TNNT3, TNS1, TNS2, TNXB, TONSL, TOP2A, TOPBP1, TOX3, TP53INP2, TP73, TPM1, TPM2, TPPP3, TPRG1, TPSB2, TPX2, TRAF2, TRAT1, TRDMT1, TRDN, TREM1, TREX1, TRIB3, TRIM2, TRIM45, TRIM55, TRIM59, TRIM9, TRIP13, TROAP, TRPC1, TSBP1, TSC22D3, TSPAN1, TSPAN12, TSPAN18, TSPAN2, TSPAN7, TSPAN8, TSPOAP1, TTC24, TTC39A, TTC7B, TTF2, TTK, TTLL7, TTN, TUBA1A, TUBA1B, TUBA8, TUBB2A, TUBB2B, TUBB6, TWIST1, TXLNB, TYMS, TYRP1, TYW5, UBD, UBE2C, UBE2S, UBE2T, UCHL1, UCP3, UFM1, UGDH, UGT1A6, UGT1A7, UHRF1, ULBP2, UNC45B, UNC5A, USHBP1, USP17L2, USP18, USP2, USP5, VAT1, VCAM1, VCL, VEGFD, VGLL3, VIPR1, VIT, VPREB3, VRK1, VSIG10L, VSIG2, VSIG8, VSNL1, VSTM2L, VWA5A, WASF3, WDFY4, WDHD1, WDR17, WDR3, WDR62, WDR72, WDR76, WFDC2, WIF1, WLS, WNK2, WNT2B, WNT7B, WWC1, WWC2, XKR4, XPNPEP2, XRCC2, XRCC3, XRN1, XYLB, YAP1, YBX2, YY1AP1, ZAP70, ZBP1, ZBTB16, ZC3H12D, ZCCHC24, ZCWPW1, ZDHHC1, ZFP36, ZFPM2, ZG16B, ZIC2, ZIC5, ZMIZ1, ZNF112, ZNF200, ZNF208, ZNF224, ZNF367, ZNF385D, ZNF415, ZNF471, ZNF483, ZNF488, ZNF519, ZNF521, ZNF541, ZNF606, ZNF608, ZNF613, ZNF623, ZNF676, ZNF683, ZNF695, ZNF697, ZNF704, ZNF709, ZNF727, ZNF732, ZNF80, ZNF835, ZNF92, ZP3, ZSCAN18, ZWILCH, ZWINT, ZYG11A
Column: 41416_2020_796_MOESM3_ESM.xlsx-fold1heatmapDEG_log2_for_cluste-Unnamed_0
Caption: the significantly altered genes among subtypes (log fold change ≥1 and p value < 0.0**5**)  supplementary table 5

Genes (51): AKR1B10, AKR1C1, AKR1C2, AKR1C3, AMDHD1, ATRNL1, CACNA1B, CBX2, CCDC87, CCNB2, CDC45, CDKN2A, CES1, CYP4F11, DTL, EN2, EXO1, FBN2, FGFBP2, FOXE1, GAL, GPX2, GSTA1, GSTM2, GSTM3, HOXB7, HOXD13, IGF2BP1, IGF2BP3, MAGEA11, MAGEA2, NEK2, OR11H4, POTEE, PTHLH, RUMY4, SEMA6D, SGK1, SLC35G1, SLC7A11, SLC7A8, SRXN1, TFR2, TM4SF19, TSBP1, TTK, UGT1A6, UGT1A7, WNT2B, ZIC2, ZIC5
Column: 41416_2020_796_MOESM2_ESM.xlsx-Supplementarytable1-XB_signature
Caption: We identified subtype-specific gene signatures by analysing the DEGs (Fig. 1e, Supplementary Table S**4**)  supplementary table 4

Genes (132): ABCA13, ABCA3, ACBD7, ADARB2, AICDA, AJM1, AMH, ARHGAP11A, ASCL4, ASPM, BIRC5, BRIP1, BRME1, BUB1, BUB1B, C8G, CCDC150, CCL20, CCNI2, CD22, CLDN16, COL10A1, COL22A1, COX6B2, CR1L, CR2, CRB2, CST1, CYP24A1, DNAH11, DNAH17, E2F7, EDARADD, EPYC, ERCC6L, EXOC3L4, FABP4, FAM178B, FCER2, FCRL1, FCRL3, FOXG1, FOXJ1, FOXM1, FXYD2, GABRQ, GCSAM, GJB4, GPC2, GPR18, GSDMB, H2AC13, H2BC11, H2BC13, H4C11, H4C12, H4C9, HASPIN, HJURP, HLA-A, HMSD, HOXA5, HOXB13, HOXC9, ICAM4, IDO1, IL12RB2, IL17RB, IL17REL, INSM1, KCNH4, KCNS1, KEL, KIAA1549L, KLHDC7B, KREMEN2, KRTAP5-10, LCE3A, LHX2, LNPEP, LRRIQ1, MAJIN, MAP7D2, MEI1, MKI67, MMP11, MS4A1, MYBL2, MYO3A, NEFH, NLRP4, NPW, NTN3, NUSAP1, PKMYT1, PLK4, RAD54L, RAD9B, RGS13, RIBC2, RNF212, RORB, RYR3, SERPINA9, SHOC1, SKA1, SLC51A, SLC52A1, SMC1B, SOHLH1, SOX14, SPIB, STAG3, SYCP2, TCL1A, TCP11, TDRD9, TEDC2, TMEM163, TOP2A, TRAF2, TTC24, UCHL1, VPREB3, WDR62, XKR4, XRCC2, YBX2, ZNF541, ZNF695, ZNF732, ZYG11A
Column: 41416_2020_796_MOESM2_ESM.xlsx-Supplementarytable1-IR_signature
Caption: We identified subtype-specific gene signatures by analysing the DEGs (Fig. 1e, Supplementary Table S**4**)  supplementary table 4

Genes (385): ACTA1, ACTG2, ADAMTS1, ADCYAP1R1, ADH1B, ADIPOQ, ADRA1A, AGBL1, AGR2, AGR3, AGT, ALB, ALOX12, AMPD1, ANGPTL1, APOBEC2, APOD, AQP5, AQP9, AREG, ARFGEF3, ARMCX1, ART3, ASB11, ASB2, ASPA, ATP1A2, ATP1B2, ATP1B4, ATP2A1, ATP2C2, ATP6V0A4, ATP6V1B1, AZGP1, B3GNT6, BEST3, BHMT2, BPIFA1, BPIFA2, BPIFB1, BPIFB2, BTNL9, C5orf46, C6orf58, C9orf152, CA4, CA6, CACNA1S, CACNG1, CALML6, CAMK2A, CAPN6, CAPN9, CASQ1, CCL18, CCL28, CD34, CDA, CDH12, CDH19, CFAP91, CFD, CHAD, CHRM1, CHRM3, CHST9, CILP, CKM, CKMT2, CMA1, CMYA5, CNN1, CNTFR, COL28A1, COL6A6, COL9A3, COX6A2, COX7A1, CRACR2B, CREB3L1, CRISP2, CRISP3, CRISPLD1, CRNN, CRYM, CSF3, CTSG, CWH43, CXCR1, CXCR2, DCT, DDIT4L, DEFB1, DEFB103A, DEFB4A, DEPTOR, DHRS7C, DKK1, DLK1, DMBT1, DMD, DMKN, DNALI1, DPYSL4, DRD2, DSG1, ECRG4, EEF1A2, ELAPOR1, ENDOU, ENO3, ENTPD8, ERBB4, ERN2, F10, F2RL1, F8, FABP3, FABP7, FAIM2, FAM107A, FAM180A, FAM3D, FAXDC2, FBLN2, FBN3, FBXO40, FCGBP, FCGR3B, FGF10, FNDC5, FOLH1, FOXA3, FPR2, FRMD3, FRRS1L, FUT6, FYB2, GALNT16, GDF10, GFAP, GFRA3, GLT1D1, GLYATL2, GNAS, GOLM1, GP2, GPD1, GRB14, GREM2, HBA2, HBB, HBG1, HBG2, HIF3A, HMGA2, HMGCS2, HP, HRC, HSPB6, HSPB7, IGFBP6, IGFL1, IL6, IRX1, IRX2, IRX4, ITLN1, ITPRID1, JPH2, KCNMB1, KLF15, KLHL31, KLHL38, KLHL40, KLHL41, KLK1, KLK11, KLK12, KLK13, KLK5, KLK6, KLK7, KLK8, KRT1, KRT10, KRT14, KRT23, KRT6B, KRT6C, KRT75, KRTDAP, KY, LAMC3, LCN1, LDB3, LGR6, LMO3, LMOD1, LMOD2, LONRF3, LPL, LPO, LRRC31, LVRN, LY6G6C, LYVE1, LYZ, MAOB, MAPT, MB, MEDAG, MGAM, MIA, MLIP, MLPH, MPZ, MSMB, MT1A, MUC5B, MUC7, MYH1, MYH11, MYH2, MYH6, MYH7, MYH8, MYL1, MYL11, MYLK2, MYLK3, MYOC, MYOM1, MYOM2, MYOM3, MYOT, MYOZ1, MYOZ3, MYPN, NACA, NCAM1, NCMAP, NDNF, NEB, NEXN, NKX2-6, NPY1R, NR4A3, NRAP, NTRK3, NXF3, NXPE2, OBSCN, ODAM, OSR1, PCP4, PDE8B, PDK4, PEBP4, PGAM2, PHKG1, PI15, PIGR, PIP, PLA2G2A, PLCB4, PLIN1, PLIN4, PMEL, PPBP, PPDPFL, PPP1R1A, PPP1R1B, PPP1R3C, PPP1R9A, PRB3, PRB4, PRH1, PRH2, PROK2, PROM1, PRR4, PTPRN2, PYGM, RASD1, RBFOX1, RBM24, RBP4, RGN, RGS6, RGS7BP, RIMS1, RNF180, RPL3L, RYR1, S100A1, S100A7, S100A7A, SAA1, SBSN, SCGB2A1, SCGB2A2, SCGB3A1, SCN2B, SCRG1, SERPINA11, SERPINA3, SERPINA5, SERPINB4, SFRP1, SGCG, SH3BGR, SHC2, SHC4, SLC12A2, SLC25A4, SLC2A4, SLC44A4, SLC5A1, SLPI, SLURP1, SMR3A, SMTNL1, SMYD1, SNCA, SORBS1, SOX10, SPDEF, SPINK7, SPOCK1, SPRR2D, SPRR2E, SPRR2F, SPRR2G, SRARP, SRL, SRPK3, STAC2, STATH, SYN2, SYNPO2L, SYPL2, SYTL5, TCAP, TCEAL2, TCN1, TF, TFCP2L1, TFF1, TFF2, TFF3, THBS1, THEM5, TIMP4, TMC5, TMEM132C, TMEM178A, TMEM182, TMEM213, TMEM38A, TMEM61, TNMD, TNNC2, TNNI1, TNNI2, TNNT1, TNNT3, TOX3, TPM2, TRDN, TREM1, TRIM9, TSPAN8, TYRP1, UNC5A, USP2, VIT, VSIG2, VSIG8, WDR72, WFDC2, WIF1, ZBTB16, ZG16B, ZNF676
Column: 41416_2020_796_MOESM2_ESM.xlsx-Supplementarytable1-MS_signature
Caption: We identified subtype-specific gene signatures by analysing the DEGs (Fig. 1e, Supplementary Table S**4**)  supplementary table 4

Paper: PMC7251088
